Paper: PMC2408576
Gene lists read by software from the paper's tables and supplementary files (Rummagene). Names were converted to human gene symbols, whatever the organism studied; row order is not kept.

Column: 1755-8794-1-13.nxml--Gene_symbol
Caption: compared the gene expression profiles of cultured NHEM to PCM and MM samples (Table **3**)  Comparative transcriptomic analysis of normal human epithelial melanocytes to thin primary cutaneous and metastatic melanoma samplesGene SymbolMAP4OCA2TRIM7CITED1TRPM4MMETRAP150FER1L3QPRTKLF8RPEL1PACE4HPCAL1ACTR1AMETRAB32TYRIRF6GDF15HINT3SLC30A1TRPV2RSN
Genes (28): AKT3, BCL2A1, BIRC5, BUB1, CDC45, CDC6, CDK2, CSAG2, DUSP4, DUSP6, FAM167B, GDF15, GPR19, GYPC, HEY1, HOXA10, KIFC1, MMP14, PEG10, RASGRF1, RGS20, RRM2, SLC16A4, SOX5, SPP1, SPRED1, TRIM51, TYMS

Column: 1755-8794-1-13.nxml--Decrease_in_metastatic_melanoma_relative_to
Genes (24): ACER1, AQP3, C19orf33, CALML5, CARD18, CBLC, CD24, CLCA2, CST6, CXCL14, ELOVL4, FLG, FOXN1, GATA3, IVL, LGALS7, LY6D, MUC15, PKP1, RAB25, RORA, SFN, TP63, TRIM29

Column: 1755-8794-1-13.nxml--Gene_Symbol
Genes (29): AKT3, BCL2A1, BIRC5, BUB1, CDC45, CDK2, CSAG2, CTH, DUSP4, DUSP6, GPR19, GYPC, HEY1, HOXA10, JPT2, KIFC1, MAGEA2, MAGEA3, MMP14, MMP19, PDGFRL, PEG10, RASGRF1, RGS20, SLC16A4, SOX5, SPP1, TRIM51, TYMS

Column: 1755-8794-1-13.nxml--Unnamed_6
Genes (23): ACTR1A, CITED1, CLIP1, GDF15, HINT3, HPCAL1, IRF6, KLF8, MAP4, MET, MME, MYOF, OCA2, PCSK6, QPRT, RAB32, RPEL1, SLC30A1, THRAP3, TRIM7, TRPM4, TRPV2, TYR

Column: 1755-8794-1-13.nxml--Fold_Higher_Expression_in_Melanoma
Genes (22): C19orf33, CARD18, CLCA2, CST6, CSTA, CXCL14, DSC1, EHF, GATA3, GJA1, GJB6, KRT14, KRT15, KRT6A, KRT6B, KRTDAP, PKP1, PPL, S100A7, S100A9, SCEL, SERPINB3

Column: 1755-8794-1-13.nxml--Unnamed_2
Genes (23): CLCA2, CSAG2, CXCL14, EHF, EPHA3, GJA1, GJB6, IL18, KRT14, KRTDAP, MAGEA2, MAGEA3, MAGEA6, MMP19, PLCB4, PRAME, S100A7, S100A8, S100A9, SCEL, SELENOP, SLC22A3, ZIC1

Column: 1755-8794-1-13.nxml--Unnamed_4
Genes (22): BCL2A1, CITED1, CYTH3, DCBLD2, FAXC, GDF15, GPR143, HACD1, HES6, HPCAL1, MET, MME, NR4A3, OCA2, PAEP, QPRT, RENBP, RPEL1, SLC6A15, TBC1D7, TRAK2, TYR

Column: 1755-8794-1-13-S2.xls-Sheet2-Unnamed_100
Caption: from the non-malignant tumors. All defined probe sets had an average difference greater than **2**  Additional file 2Final Supervised Gene List. The data in this file describes the following: Supervised Gene list, symbol, GenBank reference ID #, Entrez Med ID #, UniGene ID #, Human Protein Atlas Tissue Staining Link for each gene  Click here for file
Genes (1058): A2ML1, AADAC, AADACL2, ABCA12, ABCB5, ABHD10, ABHD12B, ABHD5, ABI1, ABI3BP, ABLIM1, ABTB3, ACER1, ACP3, ACSL3, ACVR2A, ADGRF4, ADGRL3, ADK, AGK, AGPS, AHNAK, AHNAK2, AKR1B10, AKR1C1, AKR1C2, AKT3, ALDH2, ALDH3A1, ALDH3A2, ALDH3B2, ALOX12, ALOX12B, ALOXE3, ALS2CL, ANK3, ANKRD12, ANKRD22, ANKRD35, ANKRD44, ANLN, ANO1, ANO9, ANXA3, ANXA8, ANXA9, AOPEP, AP1M2, AP1S2, AQP3, AR, ARAP2, ARG1, ARHGAP10, ARHGEF28, ARHGEF39, ARHGEF4, ARID1B, ARRDC4, ASAP1, ASS1, ATAD2, ATF6, ATM, ATP12A, ATP13A4, ATP13A5, ATP2C2, ATP6V1C1, ATP6V1C2, ATP8B1, ATP8B2, ATXN3, AURKA, AUTS2, AZGP1, AZIN1, B4GALT6, BAG1, BAZ1B, BBOX1, BCCIP, BCL11A, BCL11B, BCL2A1, BCL2L10, BDKRB2, BFAR, BICD1, BIRC5, BLMH, BMAL2, BNC1, BNIP3, BNIPL, BOC, BPIFC, BSPRY, BTC, BTG3, BTN2A1, BUB1, C11orf52, C19orf33, C1GALT1, C1orf116, C1orf21, C1orf210, CA12, CA13, CA2, CACNA2D3, CACNB4, CALML3, CALML5, CALU, CAMK1D, CAMK2G, CAMSAP3, CAPNS2, CAPRIN1, CARD14, CARD18, CASP14, CASZ1, CATSPERB, CBLC, CCDC186, CCDC3, CCL22, CD1A, CD1E, CD207, CD24, CDA, CDC42EP3, CDC45, CDC50B, CDC6, CDCA3, CDH22, CDH26, CDHR1, CDK2, CDS1, CDSN, CEACAM19, CEACAM6, CEBPA, CENPA, CENPF, CENPI, CENPN, CEP170, CERS3, CERS4, CFAP251, CFAP70, CFL2, CHD7, CHI3L2, CHMP4C, CHRNA9, CHST11, CKAP2L, CKMT1A, CKS2, CLCA2, CLCA4, CLDN1, CLDN4, CLDN8, CLEC2B, CLIC3, CLIP1, CLK4, CLN8, CLSPN, CLTB, CMKLR2, CNFN, CNGB1, CNPY2, CNTN1, COBL, COBLL1, COL17A1, COL21A1, COL7A1, COMMD1, COXFA4L2, CPA4, CPEB3, CPZ, CRABP2, CRACDL, CRB3, CRCT1, CRIM1, CRIP1, CRISP3, CRLF1, CROT, CRY2, CRYBG2, CSAG2, CSNK1A1, CST3, CST6, CSTA, CTH, CTNNBIP1, CTSV, CTTN, CX3CR1, CXADR, CXCL14, CYB5A, CYLD, CYP26B1, CYP2C18, CYP2E1, CYP39A1, CYP3A5, CYP3A7, CYP4F12, CYP4F2, CYP4F22, CYP4F3, CYP4X1, CYYR1, DAB2, DAPK2, DAPL1, DAPP1, DBF4, DCN, DDX18, DEFB1, DEFB103A, DEGS2, DENND1C, DENND2C, DEPDC1, DHCR24, DHFR, DIO2, DIRAS3, DKK3, DLG2, DLX3, DMKN, DNAH14, DNAJC10, DOCK9, DOP1A, DPY19L1, DSC1, DSC2, DSC3, DSG1, DSG3, DSP, DST, DTL, DTX3, DUOX1, DUOX2, DUOXA1, DUSP4, DUSP6, DYNLRB2, DYRK3, ECHDC2, EDN1, EEA1, EEF2K, EFCAB6, EFNA3, EFS, EGFR, EGLN3, EHD2, EHF, ELF2, ELF5, ELL2, ELL3, ELMO3, ELMOD1, ELOVL4, ELOVL7, EML1, EMP2, EMX2, EN2, ENTPD3, EPB41L4A, EPB41L4B, EPB41L5, EPCAM, EPHB6, EPHX3, EPN3, EPPK1, EPS8L1, EPS8L2, EREG, ERICH5, ESRP1, ESRP2, ESYT2, ESYT3, ETFDH, ETS2, ETV1, ETV7, EVPL, EXO1, EXOC6B, EXOSC3, EXPH5, EYA4, F2RL1, F3, FAAH2, FABP5, FAM107A, FAM110A, FAM110C, FAM135A, FAM13C, FAM167B, FAM216A, FAM241A, FAT2, FAXDC2, FBLN2, FBXO32, FBXO42, FBXW7, FCER1A, FCGBP, FERMT1, FETUB, FGD6, FGFBP1, FGFR2, FGFR3, FIRRM, FLG, FNDC3B, FOXN1, FOXN3, FOXQ1, FRMD5, FRMPD1, FRY, FZD10, GABPB2, GABRE, GALNT6, GALNT7, GAN, GAREM2, GAS6, GATA3, GATB, GBP6, GDA, GDAP1, GDPD2, GDPD3, GGT6, GIGYF2, GIPC2, GJA1, GJB2, GJB3, GJB5, GJB6, GLDN, GLIS1, GLS, GLTP, GLUD1, GLUD2, GM2A, GOLT1B, GP1BB, GPATCH2, GPD2, GPLD1, GPR107, GPR15LG, GPR19, GPR87, GPRC5C, GPRIN2, GPT2, GPX2, GPX3, GRAMD1C, GRHL1, GRHL2, GRHL3, GRTP1, GSDMC, GSTA3, GSTA4, GSTO2, GTF2H2, GTF2H4, GTSE1, GYPC, H2AZ2, H2BC9, H3-3B, H3C4, HACD3, HAL, HAS3, HAUS6, HEBP1, HEPH, HERPUD2, HEY1, HIBADH, HIP1R, HLA-DQB2, HLF, HMMR, HNRNPC, HOMER2, HOOK1, HOXA10, HOXA9, HOXB6, HOXB7, HOXB9, HR, HS3ST6, HSD11B2, HSP90AB1, HSPA13, HSPD1, HSPE1, HSPH1, HTRA1, HYAL1, HYAL4, HYCC1, ID1, IDE, IFT56, IGF2BP3, IGFL1, IGFL2, IL18, IL1R1, IL1RAP, IL1RN, IL20RA, IL20RB, IL22RA1, IL36B, IL36G, IL36RN, IL37, IL38, IMPA2, INAVA, INTS13, IPPK, IRF6, IRX1, IRX2, IRX3, IRX4, IRX5, ITGB4, ITGB6, IVL, JAG1, JPT2, JUP, KCND3, KCNJ12, KCNK1, KCNK6, KCNK7, KCNQ5, KDF1, KIAA0513, KIAA1217, KIAA1671, KIF18A, KIF1C, KIF4A, KIFC1, KITLG, KLC3, KLF10, KLF4, KLF5, KLF8, KLK10, KLK11, KLK12, KLK13, KLK5, KLK6, KLK7, KLK8, KLK9, KPLCE, KPNA2, KREMEN1, KRT1, KRT10, KRT14, KRT15, KRT16, KRT17, KRT2, KRT23, KRT31, KRT32, KRT5, KRT6A, KRT6B, KRT7, KRT74, KRT77, KRT78, KRTDAP, KY, LACTB2, LAD1, LAMA2, LAMA3, LAMB3, LAMB4, LAMC2, LAMP3, LCE1B, LCE2B, LCE3D, LCN2, LFNG, LGALS7, LGALSL, LGR4, LGR6, LIMK2, LINS1, LNX1, LONP2, LRATD1, LRIF1, LRIG3, LRRC8E, LRRN1, LTB4R, LTC4S, LURAP1L, LY6D, LY6G6C, LY75, LYNX1, LYPD3, LYPD5, M6PR, MAB21L3, MAB21L4, MAD2L1, MAF, MAGEA1, MAGEA12, MAGEA2, MAGEA3, MAGEA6, MAGI1, MAL2, MALL, MAMDC2, MANEAL, MAOA, MAP3K9, MAP7, MAP9, MARCKSL1, MARVELD2, MARVELD3, MASP1, MAST4, MBNL1, MBOAT2, MCM10, MCM8, MCOLN2, ME1, ME2, MEGF6, MFAP3L, MFGE8, MGST1, MICAL2, MKLN1, MMP14, MMP28, MN1, MND1, MPHOSPH9, MPLKIP, MPP7, MPPE1, MPPED2, MPZL2, MRGPRF, MRPL44, MS4A2, MSI2, MSMB, MST1R, MTHFD2, MTRF1, MUC15, MYO5B, MYO6, MYOF, NANOG, NAP1L2, NCAPG2, NCAPH, NCBP1, NCBP2, NDC1, NDRG4, NEBL, NECAB3, NECTIN4, NEDD4L, NEK2, NET1, NEXMIF, NFATC3, NFIB, NGEF, NGRN, NHS, NIPAL1, NIPAL2, NLRP1, NMNAT3, NMU, NNT, NOTCH3, NPNT, NRP2, NSMCE4A, NT5C, NTF4, NTN4, NUAK1, NUDCD1, NUDT4, NUF2, OCLN, ODF2, OLFML2A, OTUB2, OVOL1, OXGR1, P4HA1, PABPC4, PADI1, PAK6, PALLD, PALMD, PARD3, PARD6G, PARM1, PATJ, PAWR, PBK, PBX1, PCDHGB7, PCLAF, PCP4L1, PCSK5, PDAP1, PDCD4, PDE4B, PDGFD, PDIA6, PDZD2, PDZK1IP1, PEG10, PERP, PEX13, PEX3, PFDN2, PFKM, PFN2, PGC, PGRMC2, PHB1, PHF20, PHKA1, PHLDA1, PHYHD1, PI3, PID1, PIGL, PIK3C2G, PITX1, PKIA, PKP1, PKP2, PKP3, PLA2G3, PLA2G4B, PLA2R1, PLAGL1, PLEKHA1, PLEKHA5, PLLP, PLP1, PLSCR1, PLXNB3, PNO1, PNPLA1, PNPLA7, POF1B, POLR1B, POLR3K, POPDC3, POU2F3, POU3F2, POU3F3, PPFIBP1, PPIC, PPID, PPL, PPP1R13L, PPP1R14C, PPP2R2C, PPP2R3A, PRDM13, PREPL, PRKAR1A, PROM2, PRPS1, PRRG4, PRRT3, PRSS12, PRSS2, PRSS27, PRSS3, PRSS8, PSORS1C2, PSPH, PSRC1, PTGER3, PTGS1, PTK2, PTK6, PTPN21, PTPN3, PTPRF, PTPRK, PYDC1, RAB11FIP1, RAB25, RAB27B, RAB3D, RAB7B, RAD54B, RAD54L, RAET1E, RALGAPA1, RALGAPA2, RAPGEFL1, RASA4, RASGEF1B, RASGRF1, RBBP6, RDH12, RDH13, RDH16, RERG, RGS1, RGS20, RHBDL2, RHBG, RHEB, RHOBTB2, RHOD, RHOQ, RHOV, RIMS3, RNASE7, RNF152, RNF157, RNF180, RNF213, RNF39, RORA, RPE, RPSA, RPTN, RRAGD, RRM2, RRN3, RTCA, RUNDC3B, S100A12, S100A14, S100A2, S100A7, S100A7A, S100A8, S100A9, S100P, S1PR5, SACK1A, SACK1B, SACK1C, SACK1F, SAP30, SBSN, SCEL, SCIN, SCN4B, SCNN1A, SCNN1B, SCNN1G, SDC1, SDCBP2, SDK1, SDR16C5, SDR42E1, SDR9C7, SEC22C, SEC24A, SELENOP, SEMA3F, SEPTIN9, SERP1, SERPINA12, SERPINB12, SERPINB13, SERPINB2, SERPINB3, SERPINB4, SERPINB5, SERPINB7, SERPINB8, SERPINE2, SERTAD4, SEZ6L2, SFN, SFTPD, SFXN4, SGCE, SGMS1, SGPP2, SH2D3A, SH3BP2, SH3D19, SH3GLB2, SH3PXD2A, SH3RF2, SH3YL1, SKAP2, SLC15A1, SLC16A10, SLC16A14, SLC16A4, SLC18A2, SLC1A6, SLC22A3, SLC24A3, SLC26A9, SLC28A3, SLC2A12, SLC2A3, SLC39A2, SLC43A3, SLC46A2, SLC47A2, SLC4A11, SLC52A1, SLC5A1, SLC6A14, SLC6A2, SLIT3, SLPI, SLURP1, SMAD1, SMARCA2, SMC4, SMIM5, SMIM8, SMPD3, SNCAIP, SNX25, SOSTDC1, SOX15, SOX5, SOX7, SPATA18, SPATA6L, SPINK5, SPINT1, SPINT2, SPP1, SPRED1, SPRED2, SPRR1A, SPRR1B, SPRR2B, SPRR2G, SPRY2, SPTBN2, SPTLC3, SPTSSB, SRD5A1, SSR1, ST14, ST6GALNAC3, ST7L, STAP2, STAR, STARD5, STEAP4, STON2, STX19, STYK1, SULT1E1, SULT2B1, SUSD4, SYTL1, TACC2, TACSTD2, TAF1A, TANK, TBX1, TC2N, TCEA1, TCEA3, TCF20, TCF4, TCP11L2, TENM2, TENM4, TENT5B, TFAP2B, TFCP2L1, TFRC, TGFA, TGM1, TGM3, TGM5, THRB, TIAM1, TINCR, TJP2, TMEM125, TMEM154, TMEM184A, TMEM230, TMEM254, TMEM38B, TMEM40, TMEM45A, TMEM45B, TMEM64, TMEM79, TMPRSS11D, TMPRSS13, TMPRSS4, TMT1A, TMTC3, TNFRSF25, TNFSF10, TNIK, TNS4, TOR1AIP1, TP53AIP1, TP53TG3, TP63, TPD52L1, TPRG1, TPSAB1, TPSB2, TPX2, TRAM1, TREX2, TRIB2, TRIM29, TRIM31, TRIM51, TRIM7, TROAP, TRPV1, TSN, TSPAN18, TTC12, TTC22, TTC39B, TTC9, TUBA4A, TUBB6, TUFT1, TWIST2, TYMS, UBE2C, UBE2I, UBE2T, UBE3A, UBFD1, UGT1A1, UGT8, UNC93A, USP2, VAV3, VGLL3, VIPR1, VSNL1, VSTM4, WDFY2, WFDC12, WFDC5, WNT11, WNT3, WNT4, WNT5B, XG, XKRX, YOD1, ZBTB3, ZBTB7B, ZBTB7C, ZC2HC1A, ZDHHC21, ZFP42, ZNF165, ZNF185, ZNF273, ZNF398, ZNF662, ZNF682, ZNF697, ZNF710, ZNF750, ZNRF1
